Source: Rummagene, which extracts columns of genes from supplementary tables. Genes are given as human symbols even where the study used another organism, and not in the table's order.

Genes (1141): AARS1 AARS2 ABAT ABCB8 ABCE1 ABCF3 ABCG1 ABHD10 ABI1 ABL2 ACACA ACACB ACADVL ACAT1 ACBD3 ACCS ACOT1 ACTR8 ADGRA2 ADGRE2 ADGRL3 AEBP2 AFG1L AGAP3 AGBL3 AGFG1 AGRN AHCYL1 AHSA1 AIMP1 AK7 AKAP10 AKAP13 AKAP5 AKAP9 AKIP1 AKIRIN1 ALG3 ALKBH3 ALKBH4 ALPK1 AMBRA1 ANAPC7 ANG ANKMY2 ANKRA2 ANKRD13B ANKRD49 ANKS3 AP2A1 AP4B1 APBB3 API5 APLF APOBEC3H ARF4 ARF6 ARFGAP1 ARFGEF2 ARFGEF3 ARFIP1 ARHGAP1 ARHGAP17 ARHGAP39 ARHGAP9 ARHGEF17 ARID2 ARK2C ARL1 ARMC10 ARMCX3 ARMCX5 ARPC1A ARPC3 ARPP21 ARRDC1 ASAP1 ASH2L ASTN2 ATF4 ATF6B ATG12 ATG14 ATG3 ATG4A ATN1 ATP13A1 ATP1B1 ATP5F1B ATP5IF1 ATP5MG ATP6V1G2 ATP8A1 ATP8B2 ATRX AUH AVEN B3GLCT BAHD1 BARD1 BBX BCAS4 BCCIP BDH1 BET1L BICD2 BLK BMP2K BNIP3L BRD10 BRD4 BRD7 BRF2 BRMS1L BTAF1 BTBD7 BTBD8 BTG1 BTG3 BTN2A2 BUB1 BZW1 C17orf58 C19orf53 C20orf96 C21orf91 C3orf18 C4B C5 C5orf22 C6orf120 C6orf163 C6orf62 C9orf78 CABLES2 CACNA2D2 CACNB1 CALHM2 CAMKMT CAMTA2 CANX CAPN7 CAPRIN2 CAPZA1 CARS2 CBX3 CC2D2B CCDC137 CCDC74A CCDC88A CCNF CCNH CCRL2 CD109 CD19 CD47 CD52 CD55 CD81 CDC25A CDC26 CDC73 CDK1 CDKN1C CDS2 CENATAC CENPK CEP135 CEP170 CEP20 CEP350 CEP57L1 CEP68 CEP83 CERCAM CETN2 CHD9 CHFR CHMP1B CHPT1 CHRNB1 CHST14 CHSY3 CHUK CHURC1 CIT CKAP2 CLBA1 CLCC1 CLINT1 CLN5 CLPP CLPTM1L CLSPN CMC1 CMTM1 CMTM2 CMTM6 CMTM7 CNKSR1 CNN2 CNOT7 CNPPD1 CNPY2 COCH COL11A2 COMMD10 COMMD8 COMMD9 COPA COQ9 CORIN COX18 CPD CPS1 CPSF2 CPT1C CPZ CRK CRNKL1 CRY1 CRYBG2 CSDE1 CSNK1G1 CSNK1G3 CSRNP1 CSTF3 CTAGE1 CTH CTHRC1 CTIF CTNND1 CTSD CUEDC1 CWF19L2 CXCL16 CYB5R1 CYLD CYP4V2 DACT1 DAG1 DAP DAPK2 DAZAP1 DBNL DBP DCAF4 DCAF4L1 DCTN2 DCUN1D4 DDX17 DDX56 DDX6 DENND3 DGLUCY DGUOK DHRS12 DHX57 DHX58 DICER1 DIPK1A DIS3L DMC1 DMGDH DMXL1 DNAJB6 DNAJC10 DNAJC18 DNAJC19 DNM1L DNMBP DOCK4 DPF1 DPH1 DPH3 DPP8 DPY19L3 DRAM1 DSTYK DUS4L DYRK3 DYRK4 E2F1 E2F4 E2F6 ECE2 EEF1D EEF1E1 EFNA3 EHBP1 EHMT1 EID2 EIF2A EIF2AK1 EIF2AK2 EIF2AK3 EIF3B EIPR1 ELMOD2 ELP2 EME1 ENDOD1 ENGASE ENO2 ENPP4 EP300 EP400 EPDR1 EPHB6 ERAP2 ERI1 ERI2 ERICH1 ERP27 ESCO1 ESF1 ETV3 ETV6 EXOG EXT2 FADS1 FADS3 FAHD2B FAM107B FAM114A2 FAM13B FAM153A FAM168B FAM169A FAM78A FAM89A FAM91A1 FANCA FANCD2 FANCE FANCF FAR1 FAT4 FBXO22 FBXO24 FBXO33 FBXO43 FBXO9 FCHO1 FCHSD2 FDFT1 FEM1A FER FGFBP3 FGFR1 FHIP2B FKBP1A FKBP1B FKBP3 FKTN FLOT1 FLT1 FLT4 FNDC3A FNDC5 FOSL2 FOXJ2 FRYL FTSJ3 FUNDC2 FZD8 GABPB1 GALNT14 GALNT2 GCA GCC1 GCHFR GCNA GEMIN5 GEMIN6 GGCX GHITM GIMAP1 GIN1 GIPC3 GKAP1 GLE1 GLT8D1 GLUL GLYR1 GMCL1 GNA13 GNG2 GNGT2 GNL1 GNL3L GNPAT GNPTAB GNRH1 GPAM GPATCH2 GPATCH8 GPCPD1 GPR176 GPRASP3 GPSM1 GPSM2 GRID2IP GRIPAP1 GRPEL2 GRWD1 GSK3B GSTA4 GSTCD GSTK1 GTF2H2 GTF2IRD1 GTF2IRD2 GTF2IRD2B GUF1 H2AC11 H2AC12 H2AC16 H2AC4 H2AC6 HDAC7 HERC4 HFM1 HHEX HINT2 HIPK2 HIRA HNRNPAB HOMER3 HOXA5 HOXD12 HRH2 HSD17B11 HSDL1 HSPA14 HSPBAP1 HTATSF1 ICMT IDE IDUA IFIT5 IFT46 IFT80 IFT81 IFT88 IGF1R IKZF4 IL16 IL1RAP INO80C INO80E INPP4A INTS7 IQCH IQSEC2 IRAG1 IRAK2 ITGA6 ITGA7 ITPKB ITPKC JAGN1 JMJD1C JMJD8 JMY JOSD2 JPT1 JUNB KATNAL2 KCMF1 KCNC4 KCNJ16 KCNN4 KCTD13 KCTD5 KHK KIAA0513 KIAA1143 KIAA2013 KIF20A KIF2A KIF2C KIT KLF11 KLF13 KLF5 KLF6 KLHL12 KLHL13 KLHL27 KLHL3 KNL1 KPTN KREMEN1 KRTCAP3 L3MBTL3 LACTB2 LAP3 LCMT1 LCOR LCP1 LENEP LGR5 LHFPL2 LIMS1 LIPT1 LMAN1 LMBR1L LMBRD1 LMNB1 LMO7 LNX2 LPCAT1 LPIN2 LRCH4 LRRC17 LRRC8A LSM11 LSM14A LTB4R LXN LYAR LYRM1 LZTR1 MACF1 MAGED1 MAML1 MANEAL MAP3K10 MAP3K2 MAP3K7 MAP4K4 MAP7D3 MAPK10 MARCHF2 MARK4 MAT2A MAT2B MAX MBD2 MBD5 MBLAC2 MBNL2 MC1R MCAT MCM3AP MCPH1 MED18 MED22 MED29 MEF2A MEF2C MEF2D MEGF6 MELK METTL2A METTL4 METTL5 MFGE8 MFSD1 MFSD6 MIA2 MIDN MIER3 MKRN2 MKX MLKL MMP15 MMP17 MNS1 MOAP1 MON1B MPHOSPH6 MPHOSPH9 MPP2 MPP3 MPV17L2 MRE11 MRPL12 MRPL15 MRPL39 MRPL49 MRPL51 MRPS23 MRPS27 MRPS7 MSH5 MSI2 MSR1 MTG1 MTMR3 MTO1 MTOR MUS81 MUTYH MYNN MYO18B MYT1L NAGS NARF NCAPG2 NDC80 NDUFB2 NDUFC2 NDUFS6 NECAB3 NECAP2 NEGR1 NEK2 NEK3 NEMF NEMP1 NEO1 NFATC2 NFIA NFKB2 NFKBID NFXL1 NHLRC3 NIN NINL NIP7 NIPSNAP3B NKAIN3 NKRF NKTR NLN NOL9 NOLC1 NOP10 NPAT NPM3 NPTXR NPY NR2F1 NSD1 NT5DC2 NTN1 NUDC NUDT6 NXN NXT2 OBSCN OCIAD1 ODF2L OLA1 OPLAH OSBPL10 OSGIN2 OTUD6B OTULIN OTX1 OVCA2 OXCT1 OXCT2 OXR1 P2RX4 PABPN1 PAN2 PANK1 PANK2 PARP1 PARP12 PARP2 PARP6 PBX2 PCDHB9 PCDHGA7 PCDHGC3 PCLAF PCMTD1 PDCD10 PDCD6IP PDE4A PDHB PDIA3 PDK2 PDLIM2 PDLIM5 PDP2 PDPK1 PEF1 PER2 PGAM4 PHC2 PHF20L1 PHF23 PHLDA1 PHTF1 PHTF2 PI4K2B PIAS2 PIGH PIGN PIGP PIGS PIGW PIK3C2A PIK3CA PIK3CB PIK3R1 PIK3R2 PIKFYVE PIN1 PIP5KL1 PITPNB PITPNM1 PKD1 PKD2 PLA2G4C PLAA PLCL2 PLEKHG3 PLK1 PLSCR1 PLXND1 PMFBP1 PMPCA PNPLA2 POGLUT3 POGZ POLR1D POLR1G POLR2J3 POLR3C POMGNT1 POPDC1 PPFIA3 PPP1CB PPP2R2D PPP2R5C PRADC1 PRAF2 PRDX5 PREP PREX1 PRIM1 PRKAB1 PRKCH PRORP PRP4K PRPF3 PRR14 PRRC2C PSMB1 PSMC2 PSMC3 PSMD8 PTGES2 PTMS PTPN1 PTPRB PTPRF PTPRK PUS10 PWP1 PYROXD1 QRICH1 QSOX2 RAB11FIP1 RAB11FIP2 RAB37 RAB6A RAD18 RAD50 RAD51 RALGDS RANBP6 RANGRF RAP2B RAPGEFL1 RARA RASL10B RB1 RBL1 RBL2 RBM25 RBM28 RBM33 RBM38 RBM44 RBM4B RBM6 RC3H2 RDH13 REC8 REEP3 REEP4 REG1B RER1 RERGL REST RETREG2 REV3L REXO2 RFK RHOBTB2 RHOT1 RHOU RIC1 RIC8A RICTOR RNF10 RNF126 RNF139 RNF149 RNGTT RNPC3 ROGDI RPH3AL RPL26L1 RPL36AL RPL39 RPL39L RPP21 RPS10 RPS11 RPS12 RPS17 RPS6KA3 RPS6KB1 RRM2 RSBN1L RSPH3 RTKN RTKN2 RTN3 RUSC2 S100A4 SAMHD1 SARNP SART1 SART3 SBF2 SBNO2 SCARB1 SCPEP1 SCYL2 SDAD1 SDC3 SDCBP2 SDF2 SDF2L1 SEC13 SEC31B SELENOI SELENOW SEMA4A SENP2 SENP8 SERF1A SERINC3 SERPING1 SETD4 SETDB1 SF1 SFMBT1 SGMS1 SGPP1 SGSH SH2D4B SH3BGR SH3BGRL3 SHPK SIPA1L1 SIRAL1 SIRT3 SIRT4 SIX5 SKIC3 SKP1 SLBP SLC12A2 SLC12A4 SLC12A6 SLC16A3 SLC17A7 SLC23A3 SLC26A2 SLC27A6 SLC30A4 SLC30A5 SLC35B3 SLC35D1 SLC35D2 SLC35E2B SLC38A10 SLC38A7 SLC38A9 SLC39A14 SLC39A3 SLC39A6 SLC43A3 SLC5A3 SLMAP SMAD4 SMG7 SMUG1 SMURF2 SNAP29 SND1 SNRPA SNTA1 SNTB2 SNX3 SOAT1 SOCS6 SPATA20 SPEF2 SPICE1 SPMIP7 SPOPL SPOUT1 SPRY4 SRF SRFBP1 SRM SRP14 SRP72 SRPK1 SRR SRRD SRSF6 ST3GAL5 ST6GALNAC4 STAG1 STARD10 STAT5A STAU1 STIM1 STIMATE STK17B STK3 STK38L STK40 STRAP STT3B SUCLG1 SUDS3 SULF2 SULT1A1 SUSD1 SVOPL TAB1 TACC1 TACO1 TAF2 TAF6L TAOK2 TAS2R50 TBC1D2B TBXAS1 TCEA1 TCF12 TCHP TCIM TECPR2 TEF TENT2 TFCP2 TFDP1 TGOLN2 THAP5 THAP7 THAP9 THRA TICAM2 TIFA TIGD7 TIMM17B TIMM9 TINF2 TK2 TLE1 TLE3 TLN2 TLNRD1 TMCO4 TMEM109 TMEM121 TMEM131L TMEM183A TMEM184B TMEM185A TMEM201 TMEM205 TMEM216 TMEM219 TMEM220 TMEM39B TMEM42 TMEM87A TMEM8B TMX3 TMX4 TNFSF10 TNK2 TNNI3 TNS1 TOB2 TOMM7 TOMM70 TOP2B TOPBP1 TOR1AIP2 TOR1B TOR3A TPD52L2 TPRKB TRA2A TRAF1 TRAPPC6A TRIM2 TRIM32 TRIM41 TRIM59 TRIM9 TRMT2B TRMT6 TRNAU1AP TRPV1 TRPV2 TSLIG3C TSPAN13 TSPYL5 TTBK2 TTC17 TTC31 TTC7B TTC9C TTLL1 TUSC3 TXK TXNIP TXNL4B TYW1 U2AF1L4 UAP1 UBA6 UBE2G2 UBE2K UBE2M UBE2O UBE2S UBE2V1 UBE2V2 UBE4A UCKL1 UCP3 UGDH UHRF1 UNKL UROS USP13 USP28 USP32 USP42 USP46 USP47 UTP14C VAMP1 VAV3 VEGFB VMA12 VMAC VNN2 VPS13C VPS29 VPS35 VPS37A VPS37C VPS45 VPS52 VPS53 WASF1 WASHC5 WDCP WDFY1 WDR20 WDR24 WDR46 WDR73 WDR81 WIPI2 WSB1 WWC3 XPO4 XRN1 YOD1 YPEL1 YPEL5 ZBTB10 ZBTB12 ZBTB26 ZBTB4 ZBTB46 ZBTB7A ZBTB7B ZC3H10 ZC3H6 ZC3HC1 ZCCHC8 ZDHHC17 ZDHHC18 ZFP14 ZFP28 ZFYVE26 ZMAT5 ZMYM3 ZMYM6 ZNF226 ZNF23 ZNF268 ZNF276 ZNF3 ZNF337 ZNF384 ZNF385A ZNF438 ZNF445 ZNF45 ZNF468 ZNF526 ZNF543 ZNF559 ZNF577 ZNF598 ZNF646 ZNF652 ZNF653 ZNF681 ZNF704 ZNF706 ZNF707 ZNF721 ZNF75A ZNF761 ZNF782 ZRANB1 ZXDA ZZEF1
Column: mmc2.xlsx-Feuil1-Unnamed_1
Caption: their Blasticidin count difference is divided by their initial count at T14. See also **Tables S1**  Table S1. List of the 1,241 selected shRNAs, related to Figure 3

Genes (103): ABCA1 ABCA9 ABL1 ADRB2 AKT1 AVEN BAD BAG4 BAK1 BAX BCL10 BCL2L13 BCL2L2 BCLAF1 BFAR BIRC2 BIRC3 BIRC5 BIRC6 BNIP2 BNIP3L BNIP5 BRAF CASP2 CASP3 CASP7 CASP8 CASP8AP2 CASP9 CD40 CD70 CERKL CFLAR CLIC5 CNN2 CXCL8 CYCS DAXX DDIT4L DEDD DEDD2 DFFA DIABLO DSC3 EHD2 FADD FAS FGFBP2 FRK HIP1 HMGB1 HMGCS1 HOMER1 IFNGR1 IGSF10 IKBIP IKBKB IKZF2 IRAG2 IRX3 ITGB2 KCNA2 KCNJ2 LIMA1 MCL1 MIB1 MYC NAIP NFKB2 NFKBIA NOL3 NTRK1 OSR2 PEA15 PIK3C3 PIK3R2 PTEN PTPRC RAP1GAP RELA RGS1 RIPK1 RIPK2 RUBCNL SEMA3A SEMA3D SLC51A SMARCA2 SPTBN2 TNFRSF10A TNFRSF10D TNFRSF21 TP53 TP53BP2 TP53I3 TRADD TRAF2 TRAF3 TRAF5 TRAF6 TRAF7 TSPAN9 TTC16
Column: mmc4.xlsx-Feuil1-Unnamed_2
Caption: expression was significantly reduced in Reh in an ETV6 dependent manner (Figure 4A and **Table S3**)  Table S3. ETV6 targets and control genes used in the validation process, related to Figure 4

Genes (89): AARS1 ACACA ADGRL3 AKIRIN1 AP2A1 ARMCX3 ATG12 ATG14 ATG3 ATP13A1 ATP8A1 BARD1 BDH1 C4B CAMKMT CAPN7 CBX3 CENATAC CHURC1 CKAP2 CNKSR1 COMMD9 CRK CTNND1 CUEDC1 DAPK2 DIS3L DNAJC10 DNMBP DPF1 DYRK4 ERP27 ETV6 GNA13 GRWD1 ICMT JUNB KLF5 KNL1 L3MBTL3 LACTB2 LMBR1L LZTR1 MAP4K4 MCM3AP MKRN2 MMP17 MYT1L NDUFB2 NUDC OSBPL10 OTUD6B PHC2 PI4K2B PIK3CB POGZ POLR3C PRKCH RAB37 RARA RPL39L SAMHD1 SENP2 SETD4 SFMBT1 SGMS1 SLC39A14 SLC39A6 SRP72 STIM1 TACC1 TACO1 TFCP2 TMX4 TRIM41 TXK TXNIP UBA6 UBE2G2 UBE2K UBE2M UBE2S UHRF1 WWC3 YPEL5 ZBTB26 ZBTB7B ZNF761 ZRANB1
Column: mmc3.xlsx-Feuil1-Table_S2_shRNAs_selected_for_validation_Related_to_Figure_3
Caption: by two and three distinct shRNAs, respectively, and were thus prioritized (Figure 3A, and **Table S2**)  Table S2.List of shRNAs selected for validation, related to Figure 3

Paper: PMC8851229
